Paper: PMC7452010 (part 2 of 2)
Gene lists read by software from the paper's tables and supplementary files (Rummagene). Names were converted to human gene symbols, whatever the organism studied; row order is not kept.

Column: mmc5.xlsx-Sheet1-Gene_symbol
Caption: of 2,441 DMP-associated genes, there were 329 positively correlated and 926 negatively correlated genes (**Table S6**)  Table S6The List of the Genes with Expression-Methylation Correlations in High-Immunity Cohort
Genes (1240): AACS, ABCA3, ABCA4, ABCF3, ABCG8, ABHD10, ABHD2, ABLIM1, ABT1, ABTB2, ABTB3, ACACA, ACAP1, ACE2, ACOX1, ACOXL, ACP1, ACSL5, ADAMTS10, ADARB2, ADCY2, ADCY8, ADPRHL1, ADRM1, AEBP2, AFF3, AFMID, AGAP1, AGAP2, AGBL1, AGL, AGPAT3, AGR2, AHDC1, AJAP1, AKAP13, AKAP3, AKR7A3, AKT3, ALAD, ALCAM, ALDH1L2, ALDH3A1, ALDH3B2, ALG14, ALKBH8, ALPK3, ALX1, AMMECR1, AMMECR1L, ANG, ANK3, ANKMY2, ANKRD33B, ANKRD37, ANKRD44, ANKRD9, ANKS1B, ANO2, ANO5, ANXA4, AOPEP, AP1S3, AP2A2, AP3B2, AP4S1, APBB1IP, APBB2, APOBEC1, APOD, AQP4, AQP5, ARB2A, ARF4, ARFIP2, ARHGAP15, ARHGAP18, ARHGAP24, ARHGAP9, ARHGEF12, ARID1B, ARNT, ARSG, ARTN, ARV1, ARX, ASAH1, ASAP2, ASB16, ASB2, ASB6, ASCC1, ASCC2, ASRGL1, ATF7, ATG7, ATL2, ATOH7, ATP10A, ATP11A, ATP13A4, ATP13A5, ATP1B1, ATP2B4, ATP4B, ATP6V0A2, ATP6V0A4, ATP6V1C1, ATP8B3, ATPSCKMT, ATRNL1, ATXN7L1, B4GALNT2, B4GALNT3, BAG3, BAIAP2, BAIAP2L1, BAIAP2L2, BCAS1, BCAS3, BCDIN3D, BCKDHB, BCL2L15, BCOR, BDH1, BEND4, BET1, BFSP1, BIN2, BLCAP, BLK, BMF, BMP5, BMPR1A, BMPR1B, BNIPL, BRDT, BTAF1, BTBD6, BTBD7, BZW2, C10orf71, C11orf52, C15orf61, C17orf58, C17orf75, C1QTNF1, C1QTNF7, C1orf116, C1orf21, C1orf210, C1orf56, C2orf68, C4BPA, C4orf36, C6, C6orf136, C8orf58, C9orf152, CA10, CABLES1, CABYR, CACHD1, CACNA1A, CACNA1C, CADM3, CADPS2, CALD1, CAMK1D, CAMK2G, CAMTA1, CAPN13, CAPN2, CARD10, CARD14, CARD16, CASC3, CASP1, CASZ1, CBFA2T2, CBFA2T3, CBLC, CBX4, CCDC120, CCDC126, CCDC149, CCDC150, CCDC160, CCDC42, CCDC68, CCDC69, CCDC88C, CCN4, CCND1, CCNG2, CCNY, CCT4, CCT6A, CD1B, CD1C, CD1E, CD244, CD33, CD44, CD46, CD55, CD82, CD9, CDC42BPG, CDC42EP4, CDC50B, CDH1, CDH13, CDH26, CDH4, CDIN1, CDK5RAP1, CDK6, CDKAL1, CDRT4, CELSR1, CEP15, CEP70, CFDP1, CFLAR, CGN, CHD7, CHD9, CHMP2B, CHMP4C, CHRNA2, CHRNA9, CHST12, CIITA, CLCN7, CLDN4, CLDN8, CLEC4G, CLIC6, CLIP2, CLK2, CLMB, CLP1, CMBL, CMKLR1, CMYA5, CNGA3, CNGB3, CNNM1, CNNM2, CNOT12, CNPY4, CNST, CNTD1, COG1, COG2, COG5, COG7, COL11A2, COL12A1, COL23A1, COL4A2, COQ3, CORIN, COX15, COX6C, CPB2, CPEB1, CPEB3, CPNE2, CPZ, CRADD, CRB3, CREB3L2, CREB5, CREBBP, CRIM1, CSMD1, CSMD2, CSNK1D, CSTPP1, CTBP2, CUL4A, CUX2, CX3CR1, CXADR, CXCL17, CYB5A, CYP2C18, CYTH3, DAPK1, DAZAP2, DBNDD1, DDC, DDR1, DDX5, DEF6, DEPDC7, DGCR2, DGKD, DGKI, DGUOK, DHCR24, DHRS11, DHX29, DHX36, DISP1, DLC1, DLG2, DLGAP2, DLK2, DNAH14, DNAH9, DNM3, DOCK2, DORIP1, DPF3, DPP4, DPP6, DRC4, DST, DSTN, DUSP15, DYM, DYRK2, EBF3, EDAR, EDN3, EEF2K, EHF, EHHADH, EHMT2, EIF2AK2, EIF4E3, ELF2, ELF3, ELF5, ELFN1, ELL3, ELMO1, ELMO3, ELOVL5, ELOVL6, EML4, ENAH, ENOSF1, ENTPD3, EPHB4, EPHB6, EPN3, ERBB2, ERBB3, ERI3, ERLIN2, ERP27, ERRFI1, ESD, ESR1, ETS1, ETV5, ETV6, EXPH5, EYS, F11R, F7, FAAH, FAF1, FAM131B, FAM135B, FAM178B, FAM184A, FAM53A, FAM78A, FAM78B, FAM8A1, FANK1, FARP1, FBLN2, FBXL20, FBXL7, FBXO21, FBXW4, FCER1A, FCHO1, FDFT1, FERMT1, FFAR2, FGFR2, FHAD1, FHIT, FHOD1, FILIP1, FIP1L1, FKBPL, FLI1, FLRT2, FMNL1, FN1, FNDC1, FNIP1, FNIP2, FOXK1, FOXN3, FOXP1, FOXP2, FOXP4, FPR1, FPR2, FREM2, FREY1, FRK, FRMD4A, FRMD6, FRS2, FSCN2, FSTL4, FUCA1, FURIN, FXR2, FXYD3, FZD5, FZD6, GABRA5, GABRB3, GABRE, GALM, GALNT2, GALNT9, GANAB, GAS2, GAS7, GATAD2A, GCLM, GCNT2, GCNT3, GDF10, GDF5, GDPD3, GDPD4, GEM, GEMIN7, GFI1B, GFRA1, GFRA3, GIMAP4, GIPC3, GLCE, GLI1, GLI3, GMDS, GMPR, GNG12, GNG2, GNG7, GNL3, GNPNAT1, GNRH2, GOLPH3, GON4L, GORASP2, GOT1, GPD1L, GPR160, GPR18, GPR39, GPR45, GPR68, GPRC5A, GPRC5B, GPT2, GPX2, GRAMD1B, GRB7, GREB1, GRIN2A, GSPT1, GSTA1, GSTA4, GSTP1, GTF2B, GTF2E2, GUF1, GYPC, H2BC1, H2BC12, HAVCR1, HBB, HDAC4, HDAC8, HECW1, HGD, HIPK3, HIVEP3, HKDC1, HLA-B, HLA-DOA, HLA-DQA2, HLA-E, HLCS, HMGA2, HNF1A, HNF1B, HOOK3, HOPX, HOXA3, HOXA9, HOXB3, HRH1, HRK, HS3ST2, HS3ST3A1, HS6ST1, HSD17B1, HSD3B7, HSPA12B, HSPA4L, HSPB9, IDO1, IFNG, IGF2BP1, IGF2BP2, IKZF1, IL12RB2, IL16, IL17RE, IL1RAPL2, IL20RA, IL36R, IL5RA, IMMP2L, INPP5A, INPP5J, IQCC, IQSEC2, IRAG1, IRS2, ITGA6, ITGB2, ITIH2, IVL, IYD, JAK3, JAM3, JDP2, JMJD1C, JMJD7-PLA2G4B, JPH1, JUP, KAZALD1, KCNA5, KCNAB2, KCNE1, KCNE4, KCNIP4, KCNJ1, KCNK16, KCNMA1, KCNQ1, KCNS3, KCTD1, KCTD6, KIAA0319L, KIAA0753, KIAA1549, KIF12, KIF26A, KITLG, KLB, KLC4, KLF5, KLHDC2, KLHDC9, KLHL27, KLHL6, KNDC1, KRABD2, KRT18, KRT2, KRT23, KRT39, KRT5, KRT8, KRTAP21-2, KRTCAP3, KTN1, LAMB3, LAPTM4B, LARP1B, LARP4, LATS2, LCA5, LCK, LCLAT1, LCN2, LCP1, LCP2, LDB2, LDLRAD3, LGALS8, LGR4, LIG4, LILRB5, LIMCH1, LMLN, LMO7, LMTK2, LONRF2, LPA, LPAR4, LPP, LRCH1, LRCH3, LRFN2, LRIG1, LRP1B, LRP5, LRRC1, LRRC2, LRRC32, LRRN4, LSAMP, LSP1, LTBP1, LYPLA2, LYRM2, LYZL2, MAEA, MAGEA12, MAGI1, MAGI3, MAGOHB, MAL2, MALL, MAML3, MAMSTR, MANF, MAP2K6, MAP3K15, MAP3K5, MAP3K9, MAP4K1, MAPKAP1, MAT1A, MB, MBD6, MBNL2, MBTD1, MCC, MCF2L, MCM7, MDFI, MECOM, MED13L, MEGF9, MESP1, MEST, MFHAS1, MGST1, MIER1, MKS1, MLEC, MLPH, MMP1, MMP13, MMP16, MNDA, MOCOS, MPZL2, MR1, MRPL15, MRPS25, MRPS28, MRPS9, MSLN, MSMB, MTCH2, MTIF3, MTM1, MTMR11, MTSS1, MUC1, MUC15, MUC20, MUC21, MYCBP2, MYO1E, MYO1F, MYOM2, MYT1, NADK, NAPEPLD, NAV2, NCCRP1, NCKAP5, NCOA2, NCOA7, NDRG1, NECAB3, NEDD4L, NEK6, NFATC1, NFIA, NFIB, NHLRC1, NHSL3, NIBAN2, NKPD1, NLRC3, NLRP12, NLRP3, NOD1, NOS1, NQO1, NR0B2, NRG3, NRSN2, NRXN2, NSMCE2, NSUN7, NTF3, NTM, NTRK3, NUAK2, NUDT4, NUP210L, NUP98, OAT, OCLN, OLFML3, OPCML, OPN3, OPRD1, OR2B11, OR2W3, OS9, OSBPL3, OSBPL6, OSGIN1, OSMR, OTUD7B, OTX1, P2RY2, P4HA3, PACSIN2, PADI1, PAK1, PANX2, PAPOLG, PAPSS2, PAQR6, PARK7, PARN, PARP11, PAWR, PBX1, PBXIP1, PCDH17, PCGF1, PCK1, PCMT1, PCSK5, PDE2A, PDE4D, PDE6B, PDGFA, PDIK1L, PDSS2, PEDS1, PEG3, PELI2, PER2, PERP, PEX19, PFKFB2, PFKP, PFN2, PGC, PGCKA1, PGD, PGLYRP4, PHACTR1, PHKG1, PHLPP1, PIK3C2G, PIK3CD, PIK3R5, PIP5K1A, PIWIL1, PKHD1, PKNOX2, PKP3, PKP4, PLA2G10, PLA2G12B, PLA2G4F, PLAAT4, PLBD2, PLCH1, PLCH2, PLEKHA6, PLEKHA7, PLEKHF2, PLS1, PLS3, PLXNB1, PLXNC1, PMVK, PNMA5, POF1B, PON2, PON3, POR, POTED, PPARGC1A, PPFIBP2, PPL, PPP1R3B, PPP2CB, PPP2R1B, PPT2, PRAME, PRDM16, PREX1, PRIMA1, PRKAG2, PRKAR2B, PRKCA, PRKCB, PRKCE, PRKCQ, PRKD1, PRLHR, PRLR, PROC, PROCA1, PROKR2, PROM1, PROM2, PROZ, PRR15L, PRR5-ARHGAP8, PRRX2, PRSS1, PRSS27, PRSS8, PRTG, PSD3, PSD4, PSMB2, PSMB7, PSMB9, PSMD14, PSORS1C1, PTCH2, PTK2, PTK7, PTP4A1, PTPN14, PTPN6, PTPRN2, PUM1, PUSL1, PYCR1, RAB11FIP3, RAB17, RAB25, RAB33B, RAB37, RAB7A, RAB8B, RABGAP1L, RABL3, RALGPS1, RAN, RANGRF, RAP1GAP, RAP1GAP2, RARA, RASA3, RASAL1, RASAL2, RASAL3, RASD1, RASEF, RASGRP2, RASL10B, RASSF3, RBKS, RBM47, RBMS3, RBPMS, RCBTB1, RDH10, RECQL5, REP15, RERE, RGMA, RGS5, RHEB, RHOB, RHOBTB2, RHOBTB3, RILP, RIN2, RIN3, RIT1, RNASE4, RNF186, RNF43, ROS1, RP1, RPH3AL, RPL24, RPS6KA2, RPS6KC1, RRM2B, RRP15, RSPRY1, RTN4RL1, RXRB, RYBP, RYR1, RYR2, RYR3, S100B, S100P, SAAL1, SACK1A, SACK1H, SAMD9, SAMM50, SCD, SCEL, SCG5, SCIN, SCNN1A, SCRN3, SDC4, SDCBP2, SDCCAG8, SDK1, SDK2, SDR16C5, SEC23B, SEC63, SELENBP1, SEMA3B, SEMA3D, SEMA4A, SEMA5A, SEMA6B, SEPHS2, SERPINA6, SERPINB11, SERPINB5, SFTA2, SFTPD, SGCD, SGK2, SGMS2, SGSM2, SH2D3C, SH3BGR, SH3BP4, SH3GLB2, SH3PXD2B, SH3RF3, SHANK1, SHANK3, SHB, SHISA9, SHMT1, SHROOM3, SIRPA, SIRPB1, SIRPD, SIX4, SLA2, SLAIN2, SLAMF8, SLC11A2, SLC15A2, SLC16A5, SLC18A1, SLC19A2, SLC1A2, SLC22A23, SLC25A37, SLC29A2, SLC2A13, SLC35B3, SLC36A1, SLC38A8, SLC39A10, SLC39A11, SLC39A2, SLC39A4, SLC44A2, SLC44A3, SLC44A4, SLC45A4, SLC46A3, SLC4A1AP, SLC4A2, SLC67A1, SLC67A2, SLC6A12, SLC7A11, SLC8A1, SLC8A3, SLC9A9, SLCO4A1, SLIT3, SLITRK6, SLMAP, SMAD7, SMOC2, SMPD3, SNRPE, SNTB1, SNTG2, SNX10, SNX27, SOD3, SORBS2, SORCS2, SORT1, SOX15, SOX6, SOX8, SP3, SPAG1, SPAG17, SPATA13, SPINT1, SPINT2, SPON1, SPRING1, SPRR1A, SPRR2A, SPRR3, SPTB, SQSTM1, SRC, SRD5A3, SRGAP1, SS18L2, ST3GAL3, ST6GALNAC1, STAT1, STAT4, STAU2, STIM2, STK24, STK32B, STOX2, STX19, STX1B, SUB1, SULF1, SULF2, SUPT6H, SVIL, SVOP, SYN3, SYNE1, SYNE2, SYNJ2, SYNJ2BP, TACC2, TAF4, TAFA4, TALDO1, TAP1, TAPBP, TAS1R3, TATDN1, TBC1D1, TBC1D2, TBC1D22B, TBC1D24, TBC1D2B, TBC1D4, TBC1D8, TBCD, TBXA2R, TC2N, TCP11L2, TEAD3, TECTA, TEF, TEX55, TFF1, TFF3, TGIF1, TGIF2LY, THADA, THNSL2, THRB, TIAM1, TIMP2, TINAG, TIPIN, TK2, TKT, TLR4, TM2D3, TMCC3, TMED6, TMEM126A, TMEM132B, TMEM132C, TMEM132D, TMEM132E, TMEM135, TMEM154, TMEM177, TMEM201, TMEM205, TMEM209, TMEM33, TMEM41A, TMEM63C, TMEM79, TMEM87A, TMPRSS13, TMPRSS3, TMPRSS4, TNFSF8, TNIK, TNK1, TNR, TOLLIP, TOM1L1, TOP6BL, TOX, TOX3, TPD52, TPK1, TPO, TRAF1, TRAK1, TRAPPC9, TRIM2, TRIM27, TRIM58, TRIT1, TRPM2, TSKU, TSNARE1, TSPAN1, TSPAN8, TTC23, TTC33, TTC39A, TTC7A, TWIST2, TXNRD1, UAP1, UBAC2, UBASH3B, UBE2E1, UBE4B, UCN3, UNC13A, UNKL, USP13, USP43, UST, UTP23, UTRN, VAC14, VAT1L, VAV1, VAV3, VEGFA, VOPP1, VPS13D, VPS37C, VPS53, VTI1A, VWA3A, WASL, WDR20, WDR25, WDR35, WDR36, WDR54, WDR64, WDR70, WDSUB1, WHR1, WIPF1, WSCD2, WWOX, XDH, XKR6, XKRX, YIPF4, YIPF7, YOD1, YPEL2, YTHDF2, ZBED3, ZBTB12, ZBTB22, ZBTB46, ZCCHC14, ZDHHC1, ZDHHC9, ZEB2, ZFHX3, ZFPM2, ZFTRAF1, ZFYVE21, ZMYND11, ZMYND8, ZNF219, ZNF280A, ZNF385A, ZNF385B, ZNF397, ZNF423, ZNF511, ZNF517, ZNF572, ZNF611, ZNF615, ZNF704, ZNF710, ZNF716, ZNF735, ZNF772, ZNF790, ZNF831, ZNF860, ZNRF3, ZSCAN1, ZSCAN18, ZSCAN2

Column: mmc3.xlsx-Sheet1-Hugo_Symbol
Caption: detected using Fisher’s exact test, which were sorted in ascending order of p value (**Table S2**)  Table S2The List of the Differentially Mutated Genes between High-Immunity and Low-Immunity Cohorts
Genes (267): A4GNT, ABCA5, ABCA6, ABCB1, ACKR1, ADAM28, ADAMTS20, ADAMTS3, ADAMTSL1, ADGRE1, ADGRL4, AFF2, AGAP1, AIFM3, AKAP17A, AKR1C3, ALMS1, ANKRD33, ANKRD34A, ANKS1B, ARHGAP32, ARSB, ASH1L, ASPM, ASTN1, ASXL2, ASXL3, ATAD5, ATP11B, BEND6, BMPER, BNC1, BRD10, BRDT, C2CD3, C2CD5, CACNA1E, CACNA1I, CAND1, CARD6, CARMIL3, CBLN4, CCDC40, CCDC73, CDH22, CDH23, CFAP91, CHD6, CLCA4, CNBD1, CNGB3, CNKSR2, COL11A1, COL14A1, COL19A1, COL1A2, COL6A2, CPAMD8, CPSF1, CPXM2, CRB1, CREBBP, CSMD1, CUX1, CYLC1, DCAF12L2, DCC, DEPDC5, DIS3, DMKN, DNAH1, DNAH11, DNAH5, DOCK9, DPY19L3, DPYSL4, DSCAM, DSP, DYNC1I1, EFCAB5, EGFLAM, EPHA8, ETNPPL, EVX2, FAR2, FCGBP, FLG, FLRT2, FMR1, FOXN4, FOXO4, FOXP1, FTHL17, GABRA4, GABRD, GABRG3, GALNT5, GALNT8, GAS2L3, GFPT1, GJB4, GPRIN3, GRIK1, GRIK3, GRM3, GRM8, GTF2IRD1, HEXA, HOXD3, HRH2, HSF5, HSP90AB1, HSPA1L, IFI44L, IFNB1, IFT172, IKBKB, INSC, IPO7, KCNH5, KCNJ16, KCNT1, KCNU1, KEAP1, KIFC1, KRAS, KRTAP9-2, LAMA4, LAMB4, LARP4B, LINGO2, LIPC, LMBRD2, LNX1, LRRCC1, MAGEB2, MAP2K1, MARF1, MDN1, MECP2, MEGF8, MET, MFAP1, MGA, MGAT4C, MN1, MORC1, MPPED1, MTBP, MYO19, NALCN, NEB, NLGN2, NLRP10, NLRP5, NNT, NOS1, NPHS1, NTRK2, NUDCD1, NUTM1, NXPH1, OBI1, OR10A2, OR13C8, OR2L13, OR3A2, OR4A5, OR4N2, OR4Q3, OR51A2, OR51A4, OR5D14, OR5D16, OR5W2, OR8D4, OR8U3, OVCH2, P2RY8, PACRG, PCDH15, PCDH18, PCDHB14, PCDHB9, PDE4B, PHF2, PHF3, PHLDB1, PLPP4, PLXNA1, POLA1, POU6F2, PPP2R1A, PRAMEF11, PRDM9, PREX2, PRKDC, PTPRU, RBM47, RECK, RIT2, ROBO3, RPTOR, RXRG, SERPINE1, SH2D3C, SHANK1, SI, SIPA1L3, SIX3, SLC24A5, SLC30A10, SLC39A12, SLC8A3, SLIT3, SLITRK2, SMC2, SMG5, SORCS3, SP140, SPAG16, SPATA31A1, SPEN, SPG11, SRBD1, SRRM2, SSMEM1, ST6GAL2, STK11, SYT4, TBATA, TCERG1L, TDRD1, TECRL, THOC2, TIAM1, TMEM248, TMEM260, TMTC2, TNK2, TNNI3K, TPR, TPTE, TRIO, TTC5, TTN, UACA, UBR2, USP20, VCX, VWA3A, WDR64, WNT10B, XXYLT1, ZC3H4, ZNF141, ZNF215, ZNF217, ZNF33B, ZNF416, ZNF536, ZNF592, ZNF606, ZNF615, ZNF70, ZNF716, ZNF816
